Paper: PMC12583604
Gene lists read by software from the paper's tables and supplementary files (Rummagene). Names were converted to human gene symbols, whatever the organism studied; row order is not kept.

Column: 44318_2025_543_MOESM14_ESM.pdf-2-MAP1LC3A
Genes (5): GABARAP GABARAPL1 GABARAPL2 MAP1LC3B MAP1LC3C
